Paper: PMC8138899
Source: Rummagene, which extracts columns of genes from supplementary tables. Genes are given as human symbols even where the study used another organism, and not in the table's order.

Column: ol-22-01-12787.nxml--Unnamed_0
Caption: Tregs and exhausted T cells in CRC were analyzed using TIMER. As presented in **Table III**  Correlation analysis between FCGBP expression and associated immune cell markers using TIMERVariablesCD8+ T cellCD8ACD8BT cell (general)CD3DCD3ECD2B cellCD19CD79ACD86CSF1RTumor-associated macrophageCCL2CD68IL10M1 macrophageNOS2IRF5PTGS2M2 macrophageCD163VSIG4MS4A4ANeutrophilCEACAM8ITGAMCCR7Natural killer cellKIR2DL1KIR2DL3KIR2DL4KIR3DL1KIR3DL2KIR3DL3KIR2DS4Dendritic cellHLA-DPB1HLA-DQB1HLA-DRAHLA-DPA1CD1CNRP1ITGAXT-helper 1 cellTBX21STAT4STAT1IFNGTNFT-helper 2 cellGATA3STAT6STAT5AIL-13Follicular helper T cellBCL6IL21T-helper 17 cellSTAT3IL17ARegulatory T cellFOXP3CCR8STAT5BTGFB1T cell exhaustionPDCD1CTLA4LAG3HAVCR2GZMB
Genes (57): TNF, IL17A, CD8A, KIR2DL1, CD79A, TGFB1, LAG3, HLA-DPA1, HLA-DPB1, STAT4, CD3E, CCR7, ITGAM, KIR2DS4, IL10, MS4A4A, NRP1, CCL2, GATA3, CD19, KIR2DL3, PDCD1, CD1C, IFNG, KIR3DL3, STAT3, STAT5B, GZMB, CD2, CCR8, HAVCR2, ITGAX, CD8B, CD86, IRF5, KIR3DL2, HLA-DQB1, FOXP3, KIR2DL4, VSIG4, CEACAM8, IL21, CD68, NOS2, IL13, STAT1, STAT5A, CD163, CTLA4, CD3D, STAT6, TBX21, BCL6, CSF1R, KIR3DL1, HLA-DRA, PTGS2
